Paper: PMC6857799
Source: Rummagene, which extracts columns of genes from supplementary tables. Genes are given as human symbols even where the study used another organism, and not in the table's order.

Column: v1.xml-Table_1-Gene_Name
Genes (5): IL10 IL18 CCL2 HPRT1 MT-CO2
